Source: Rummagene, which extracts columns of genes from supplementary tables. Genes are given as human symbols even where the study used another organism, and not in the table's order.

Genes (19): PRIM1 HNF1A ZFAT LILRB5 CPS1 GLP1R GCKR RREB1 TRIM5 EXOC3L4 TM6SF2 PAX4 APOE HNF4A TNFSF13 ACAN CETP SLCO1B1 SLC10A1
Column: main.nxml--Gene
Caption: single variant with posterior inclusion probability (PIP) > 95%, among which 24 were coding (**Table 1**)  Fine-mapped missense variants with posterior inclusion probability (PIP) > 0.95 in the Taiwan BiobankGCKRCPS1RREB1GLP1RPAX4ZFATTRIM5SLCO1B1PRIM1HNF1ASLC10A1EXOC3L4ACANCETPTNFSF13TM6SF2APOELILRB5HNF4A

Genes (1857): KCNQ1 CCDC91 CUX2 NRG1 PXT1 NPR3 VWF SSR3 SLIT3 SLC4A8 GIGYF2 AOPEP TTC39B MPZL3 NEDD8 JMJD1C DDX3X PSMD3 DYM GBA1 UBL7 TPP2 SPIDR NINJ2 PPP4R2 USP33 SMG5 SND1 FRMD4A QRICH2 CHEK2 MED13L DENND2B B3GNT7 ARHGAP4 JPH1 SNRPD3 CD163L1 ALDH1A2 NAP1L4 FGF10 FKBP6 ATP2B1 PALM2AKAP2 IPPK BCL6 CRISPLD2 PARP10 FGF18 SNAI1 CLIC4 GOT2 PLOD1 SBNO2 HHIP ITGB3 ATG2A CDK12 GNAS CCDC80 CCDC3 CCNE1 DOT1L ADAM12 PDE1A GRTP1 ATXN1 TFDP1 ELMO1 FAM167A ARCN1 PASK SLC12A7 SYT14 DDAH1 TCF12 ATE1 CD69 NBEAL2 STARD6 ZSWIM6 ZNF827 ANXA3 MYBL2 GAB2 SUSD6 MTFR2 DOCK6 SPPL2A HCAR1 FAM3A ZNF696 SH3TC2 POLN RGS6 LOXL2 HSF2 PAK2 CAPRIN2 NCOA2 RAB4B THOC1 PLEC NID2 EPHB1 AFM LYPLAL1 CD164 C3 ABCB1 ATP5F1E THRB GLRA1 TET1 STON2 CCDC71L EYA3 BCL2L11 SCFD2 ZBTB7C WSB1 CD79B ANKDD1A LTBP1 SP4 LAMC1 P2RY1 LRP2 SSTR5 DYRK1A MEF2C LMAN2 MLPH QPCT DCC AS3MT VSIR MTHFD2L CRMP1 SLC14A2 DACH2 EPS15L1 TNRC6B PREX2 EPOR CKAP4 ITIH3 CRIM1 TAF5L ENPEP FBXW11 PSMC3 TCF7L2 CSNK1E FGFR4 ARHGEF19 SETX NRXN1 LPL ARHGEF3 EPB41L2 FILIP1 MYLK MED23 STC2 PI4KA EML6 TMEM91 NAGLU SCAMP1 SLC15A2 SERPINH1 SH3D19 WWP2 ZBTB16 TSPAN9 EPC2 TPPP EYA4 TPST1 LCOR ZNF320 BRWD1 PACSIN2 PLA2G12B FIG4 DMXL2 CCND3 ADAMTS2 XYLB GRID2IP EOLA2 FABP1 SH2D3C IGF1R SUGP1 SLC30A10 MARK3 BICRA VHL TSPYL2 PSMD13 DNM3 PDE4D PLCL1 OR52B2 GML ANKRD11 SMAD3 CIMAP1B MDH2 LIN28B EIF2B5 ULBP1 EHD3 ATXN2 TRAF5 ZNF799 GPAM WDR1 NRXN2 SMARCA5 MZF1 RPN1 DGKH MYH6 SOST TRIB1 ETNPPL CARMIL1 SPRED2 CC2D2A INSR DPP4 SIX1 NSF NOC3L HDAC4 HBZ CAMKK2 SHLD2 SOX17 UBN1 DOHH SLCO1B3 MAF NCLN TFCP2L1 MKLN1 PAX8 HEYL HSPA8 BMP4 F2R ZNF367 ANGPT1 SCMH1 BRK1 DEF6 PPP1R14B IL27RA RNF215 BAIAP2L1 MTNR1B GCNT4 EHD4 CDC42EP1 ZNF143 ATAD5 ZBTB17 FCGRT KDM3B CCDC9B C8orf34 PAWR ASCC3 KLHL20 DNA2 C1orf226 BMAL1 LRRC71 GPR78 DEFA3 CFAP61 RCOR1 BCL7A PALLD FBXO22 ARNT SREK1IP1 A4GALT FLT3 CALCRL ZFPM1 FCGR2A REPS1 IRF2BPL CCDC68 CHD9 PCSK2 MADD TAT PRTFDC1 GADD45G APOC1 PSCA MORC3 TAOK1 GJA1 TGFB2 STARD10 TNRC6C DARS1 CLEC16A DZANK1 HLF GXYLT1 MYL3 PARPBP SOS2 PURB NPTN IRF1 PRKCE ABCA7 NSMCE2 CBX4 EYS HIVEP1 GRID1 NIPBL UNC79 UBE2D1 EGLN1 ZBTB38 WNT7B FIP1L1 TNFRSF10C RBBP6 LTBP2 MAPK11 LSM3 PIP5K1B PRLR CXXC5 BRD3 ARHGAP10 OR10Z1 NNT ACTN1 DMGDH PDCD4 DDN COBL NLRP3 BAK1 KIAA1191 USP34 TRPS1 SLCO1B1 PNPLA3 RFX4 FGL1 SERINC2 GNAQ DRC12 MET STIMATE MRPL33 NPEPPS SLC13A4 LIX1 NKX2-5 RSBN1L UBR5 EIF2AK3 EPB41L1 ARSA SLC34A1 SNRPC PTPRF ZNF70 ZNF483 GCSAML VAMP8 EXTL3 TMEM54 REST CDK14 MOV10 ANGPTL8 CXADR SOX6 TNPO1 GATAD2A ZCCHC24 SUFU GSDMC ALDOB SLC16A11 LRP5 MEGF9 NFATC1 KLB BCAS3 GNB2 KCNQ5 PPP2R5E SKI DTL STK33 TOP1 ITGA4 U2SURP PLCB1 EEIG1 LPA L3MBTL3 KCNJ11 ABCB10 ELF1 PAX4 MRTFA IGF1 TRA2B RAPGEF4 NUCLEOLIN ZNF763 PHF2 MAU2 AIFM1 CACNA2D2 ADGRG6 GNA12 ABCG2 C14orf39 MYRF CYP7A1 CPSF4 PPIL6 KCNJ12 SCD STEAP1B CSNK1G3 RAI14 PREX1 IRGQ CAND1 PKDCC NEK10 SPTY2D1 GPATCH8 COL4A5 BICC1 ADAMTS3 OTUD7A UBASH3B TOM1 FAIM2 GDF5 IL1RAPL1 PTHLH RFC1 ZNF292 KREMEN1 VLDLR SLC2A2 SLC2A4RG OR10AG1 IL21 LIPG TMEM131L RAD51B BMP2K PPARGC1A MEIS2 MAGEA8 MAPK4 NEDD4L CD109 ZNF787 RBL1 OR5L2 KL PKN2 FMN2 TSPAN8 ADCYAP1 NKX6-1 KPNA2 XPO7 EXO1 FIGN UBAP2L BANF1 DGKB CFDP1 SLC25A43 ZNF592 ZNF512 SCN5A ADH1B PFDN6 MAX SF3B4 C1orf105 EXOC3L4 CRISPLD1 SRRM3 MLXIP TLK2 TIMD4 GCK RNF31 QSOX2 SOX5 PGAP6 EIF4B TLE1 TRAM2 GRHL1 MLXIPL ATP5MC2 PGM2L1 TRAPPC9 OR51V1 UGT1A6 SPTBN1 GPBP1L1 OR4C13 BTRC HP ACADS ETV5 HNF4G ZNF281 PAN2 GYS2 PGPEP1 ADAMTS10 CDC16 EFR3A GPC5 CFHR2 SMCHD1 INS-IGF2 INTS8 ULK4 MFSD6 SDK1 H3C12 SYT5 EPB41L3 FGF5 SMAD6 KMT5A SDC1 WAPL FBXO8 MEGF8 ZC3HC1 DNAH3 ADAP2 TMEM213 PARD6B CGNL1 MAP3K7CL GSTA2 ESCO2 GRM5 GLIS3 HIPK2 MEPE SEC16B CPN2 ZNF385D TMEM270 CHAF1B SYNJ2 AFF1 RRAGD RNF130 PRUNE1 PRMT1 GPR20 PARD3 ZNF517 HMGA1 DGKG SLMAP SLC38A9 AQP4 ANKRD52 TUSC2 STARD5 LHX3 IFNGR2 SETDB1 PTCH1 PNKD STEAP2 SNRPD2 BOC FAM131C SOX7 SLC2A9 MIER3 C17orf58 GNB4 BLNK ZNF462 EHBP1 GOSR2 RBM25 TMEM171 G6PD HECTD4 SSPN SGMS1 HCN4 SEPTIN9 KLRK1 TFAP2B SERTAD4 ACSS3 OR1F1 COL15A1 OR5B21 SPATA2L CNNM2 HERPUD1 EPB41L4B SMPD3 SLC8A1 LNX2 FHOD3 DLG5 SKAP1 EZH1 SENP7 SMAD7 UBAP2 CD46 RASSF3 LY75 SPC25 F13A1 STARD3 OBP2B UPK3B KRABD1 SLC44A2 ST3GAL4 DUSP29 SKAP2 CDC42BPA NRP1 ANKEF1 TNFSF11 AP1S1 SLC41A2 BCL2 INTS4 CDK2AP1 QPRT FOXM1 GALR1 SHPRH GLI2 GAPVD1 POU2F2 MIER1 FNDC3B HDX TENT2 KCNMA1 ESR1 UBE2D3 POLR2A APOB HBS1L COL1A2 NOM1 PDXDC1 TUBAL3 YES1 CYP7B1 CD2AP ATXN7 H2BC12 WDR33 SLK B4GALT1 EBF1 SWAP70 SYK SPC24 SSBP3 MCU ZNF608 TAF2 ACTN4 ADCY9 HOXD1 MOGAT2 TIMP4 SEMA6D ANKRD9 SIM1 COX8A MMP15 PSEN1 MAFK ARL3 HMCES COPG1 C11orf65 RAB8A LMX1B CELSR2 NF1 SH2B1 CDKN2A SHLD1 SAMD4A ATP13A2 RIT2 AURKB ROCK2 ACSF2 CEBPG PTPRC ZDHHC19 RASA3 CYP3A7 UCN3 OSBPL1A THADA IRAG2 ADH7 UNK PITPNC1 RHCE HOXC6 TM4SF4 HNF1A AGXT2 PCCA TMC6 ATXN10 ZRANB3 ILDR1 GPR146 TTBK1 PANX1 VTI1A FOXO1 SLC35B3 GTF2A1L TEX35 ATR CCDC47 PLD1 SEPTIN5 NOX4 PPP1CA MAPK10 FURIN WWC3 WDR81 VGLL4 FAM222B GSTA1 ATG13 GRAMD1A PTTG1IP RHPN2 CCT3 PRORP ANK1 MACIR NPAT STK39 SCARB1 ZFAT TP53BP1 SIK3 TENT5C FAM13A PFN3 HUWE1 LMO1 NR1H4 NRG4 PRICKLE1 CALCOCO2 PTPN1 SKIC8 OR4C12 PPP1R21 SCAND3 PLLP GLIS1 DNMT1 KLF10 CREB5 MKX IKZF1 PLCL2 STAG1 SPAST RPN2 SLX4 COL11A1 SIRAL2 PHC1 TMEM147 PLEKHG1 CSF3R RAB18 CNOT4 CACNB2 OVOL1 SNX13 GOLGA3 USP43 GATM TNKS MC4R GLP1R C1QTNF4 HOXD10 NAA38 SBNO1 CIMAP1A CTDSPL2 ELP1 SEPTIN14 GAS7 ADGRL2 SYT7 PSME4 DAB2 CCR10 PPIF SLC46A1 MLN HDAC5 KIAA1755 PIK3IP1 ZZZ3 PSMD6 MLIP RSPO3 ULK1 SPRY2 ADAMTS19 YBX2 CMPK1 SCIN TNNI3 WNT16 MPPED2 ADAMTS6 PTPRR KCTD6 SMOC2 AXIN1 VIT ACVR1C ARHGAP26 ST3GAL1 NT5C3A PLAG1 TANC1 FLI1 CAND2 NDFIP1 TNS1 GMDS POLR3E MAST3 NT5C2 CYP17A1 NOP2 EVPLL WLS CEP120 N4BP2L2 GALNT5 INS ZEB1 ZNF438 SLC20A2 CHORDC1 SFPQ ADGRD1 WIPI1 AUH WDR91 SYT1 CTCFL CCK ARHGDIG ACAN TNFSF12 TPM4 CDK6 CDKN1B NBEAL1 WNT2B PCIF1 COL8A1 KPNB1 SLC45A3 SH3BP1 NPFFR1 ANK3 CENPM AKAP13 CABLES1 CYP1A2 LMO2 ATAD1 FBXO34 SENP2 DNAH12 PLEKHA6 PRRC2C RSF1 ADAMTSL3 UBE2N GTF2B KCNK5 THBS2 ETS1 PDE3A MAGI2 DPY19L3 ST8SIA3 SLC2A1 DOCK7 SLC45A4 CRAMP1 JADE2 PITPNM2 PLPBP ASAP3 NRIP1 ARRDC3 ZRANB1 BBX IGFBP5 SLC38A4 COQ8A PIK3C2A KALRN ST6GAL1 CAST SMUG1 CBL MOXD1 GATA4 ONECUT1 SERPINE2 PLAGL2 PRRX1 PRKD3 CCDC170 UQCC1 ZHX3 CEP85L NTAN1 RAD51C OSGIN1 HDAC9 INPP5A PDZK1 SFXN2 CRY2 HOXD8 RASGRP1 GHSR FABP6 NCOR1 WNT9A CSTPP1 LARP7 ZBTB20 CCSER1 XRRA1 CAPN1 CEP43 MEAK7 HDLBP PSPH FAR2 WNT4 SMG6 CXorf65 PARP14 KANSL1 NFIC TASP1 MBTD1 PSD4 FANCL MAP2K6 GPR137B SLC7A9 FUBP3 ACTL6B MAPKAPK5 ZBTB46 DSTN HBG2 GGA1 PPP1CB PITX1 LMAN2L ITGB8 KIAA1614 RANGRF MSI2 ADO CASZ1 PRKACB MAPK8IP3 TSPOAP1 TMEM184B ZNF346 NINJ1 HHEX PRSS23 PRKG1 FBN2 RORC RAB29 MLLT3 CPS1 MAGEE1 DNAAF10 RFX6 CLDN10 FTO DLK1 RNASEK SERPINA5 SIGLEC1 SNX10 SEPTIN8 TF TSPAN12 PDX1 SPART CBY1 SLC17A1 CPN1 COPS4 OXSR1 IGFBP3 BORCS7 RSPH3 SLC38A2 FGFRL1 CD163 SALL1 SYNPO2 AFP MGAT1 DPYSL2 PLOD2 EXOC6B BMP6 RBPMS BCL2A1 TBC1D10A EGF CCDC34 MTARC1 FGF7 PATJ POC5 ZNF638 ACVR2A ZNF362 ARHGEF12 HDGFL1 FCRLA TPM3 YAP1 AP3B2 CD36 ZBTB37 GTPBP4 PDE7B CEP164 GPR39 SLFN12L ZFAND2A GCKR ERGIC3 ENTPD1 GOPC ARHGAP24 SESN2 MACO1 GIPR DNMBP PTPN14 LRP1B ZKSCAN8 EFNA1 CLMB AHDC1 PODN SIN3A RING1 HSD17B6 UBE2H CD276 NFIA RBMXL1 SVEP1 SPATA33 DUS2 EPO SYN3 PCSK6 BIN2 ACYP2 COPZ1 FAM220A CMC2 EBF2 DLC1 KCNH8 E2F7 PLTP CYFIP2 ARRDC5 PDGFC SLC7A11 DNAJA4 PCCB SPRY4 FPR1 P4HA2 PTPN11 FAM234A DNAJC12 PRKG2 RNMT ZFPM2 FAM53B LEF1 SERPINF2 HEXIM1 AGMAT LTF COL22A1 CXCR1 N4BP2L1 CD34 STC1 GSTM1 MEIS1 AVL9 WDR72 ZNF396 CLPB DNTTIP1 RNLS ID3 CYP19A1 TSEN15 QTRT1 VMP1 ITPR1 FNBP4 MTA3 ZMYND8 SLC52A3 SPATA18 GPR101 CYP3A4 DIAPH1 OR52M1 ELF2 FBN1 ZFHX3 AQP1 MAST2 EVI5 KIF2A AHNAK HSD17B13 CIMIP6 ADCY2 MMP17 FUT5 MXI1 CPNE4 FRS2 TAOK2 ZFAND4 PLXND1 DDX6 PPARG FRS3 PGP NARS2 DGAT2 TRIM46 B4GALNT3 COL21A1 DGKD MYEOV HMGCR MYO9B INPP5B KLHL27 FAM234B LSP1 CSK IGDCC3 PDCD5 HORMAD2 KDM7A HEMGN COL2A1 E2F1 STAT1 SP1 ESR2 SDF2L1 ZBTB10 KIF11 RAB40C DDO TIPE3 ABCC4 STPG4 PDCD11 DDX19B ITSN1 RGS12 PTBP1 RPS18 CANX PKD2 NRF1 NPAS3 ING3 KAT2B COMMD9 MAP3K1 DDX27 TBC1D2B PGS1 EXOSC9 CMIP EEFSEC ZFP64 FGF1 SPRYD7 MPRIP ARHGAP45 PCSK1 CENPA ADCY3 SPCS1 KCNJ15 EFCAB13 MRPS31 BRMS1L BICD2 TCF21 CHCHD7 PHF3 KLF3 ZC3H4 CHD1L LRPPRC UGT2B7 NBAS MYPN ZNF774 MTMR3 KCTD17 TRHR CLDN8 RASA2 PATZ1 ACACB TSPAN15 TMEM135 LSAMP WASL NINL ANAPC16 POLK ITPKC EYA1 ZNRF3 PEAR1 BPTF CLOCK TUFT1 ADCY5 MYNN USP53 GRB10 PRSS16 MPZL2 POGZ ABCF2 PLCB2 GAD2 MPHOSPH6 ITPR3 JAG1 DMD SPPL3 SMC6 PIN4 LIMS2 TRIM13 URB2 PLCE1 CSRP3 IQGAP2 PLAC1 NSD1 BDNF PICALM AK3 NUP205 ADAMTSL1 MECOM UVRAG OIT3 LMTK2 ZNF250 CCM2 MYO9A PLRG1 FCHO2 TRIM38 UBE3B LRBA EN1 URGCP TBC1D4 LRATD2 ATN1 PPP1R12A XRN2 AXIN2 ASTN2 MAP10 IDE MKRN3 GCN1 CEMIP KCNA2 CHRM2 NFATC3 PTP4A3 DUSP9 NUGGC YPEL3 HRH3 HCRTR2 MSL2 ULBP2 IGF2BP2 PPCDC SATB2 UMOD H2BC15 GIT2 INTS3 SCD5 XYLT1 ITGA1 ANKRD13B PAPPA2 SLC14A1 RNF6 ATP11A PTPN9 RBM38 CAPZA2 LYN IMP3 PPM1B ARSI TULP4 ENG MTIF3 WRNIP1 RREB1 PRKAR1B PTBP3 AKT1 AKNA ZCCHC12 ARHGEF11 TBX15 ZNF318 CLDN14 PLEKHA1 NAA25 GYPB ZSCAN31 TRAK2 RPS11 ABCA6 CYS1 MTMR9 KIF7 SUMO2 RAD18 ILF3 SFMBT1 GSS ABCC2 SLC7A13 NHP2 TMEM11 PCSK5 STXBP6 GABBR1 SHOX2 PDE6C GIP CHD8 LOXL4 SOCS2 TOMM40 PDCL2 SLC22A2 CASP9 CTSS RCOR3 SPEG AHR SIGLEC11 ETV6 RNF150 ARID5B BAX IGFBP4 PTPRG KDM4C COLEC11 PTPN3 FFAR4 CACNA1C CKB LMCD1 TMEM121 NKX2-3 SIRPG YKT6 ZCCHC14 CENPP MIPOL1 FBXO32 FEZ2 TECTB FGR HMG20A KRT8 KRTAP5-6 PDILT PCSK9 MAP2K5 SLCO5A1 TMEM8B ABCA1 HIVEP3 IL13RA1 SMCO1 PATL2 PKIB HMGXB4 CDH7 ELP3 RBFOX1 TENM2 PTPRJ MEN1 KCNB2 GRK5 CPPED1 RMND1 ECM1 CYP26A1 PXDN DR1 KDM4B SPTLC3 COL4A2 TRIP11 TERT TTN ETAA1 TMEM217 SCGB1A1 ACAD10 RABGAP1 FIBIN CSF1 FRYL WWOX MBNL1 ACBD5 CFH STARD3NL UGT2B15 SLC5A9 PROX1 RB1 ANTXR1 CHD7 EGFR STEAP1 BMF PARP1 ABRAXAS1 YTHDF2 CSH2 ANGPTL4 ACVRL1 PGK1 SFRP4 TMPRSS6 HPN PDE10A PTEN DNAJC16 PACS2 RPLP1 C2CD4A PABPC4 SCARB2 CTBP1 LAMA5 LCORL FPGT-TNNI3K A1CF FAAH2 SIX3 CGB1 HNRNPLL SWT1 RGL1 SLC25A11 TRIM48 OR2W3 CCND2 TBX18 CPEB2 GRAMD2A CBX5 TOMM40L MACROD1 DKK3 COL9A2 RORA UBE2L3 GON4L RCL1 HLCS GRHL2 DHX40 RET PIP4K2A TCEA3 WWC2 STXBP4 PIEZO1 OR10C1 CNNM1 ATG4B MICAL3 HOXA11 HMGA2 RXRB SBF2 SPEN PRR15 EFHD1 RIN3 TBC1D13 BCKDHB VIRMA USP38 NHEJ1 PRC1 CACUL1 SLC25A24 SIRPA TRMT5 PHLPP2 TRIM27 KDELR2 VPS13C EHF RAB11FIP3 TNP1 ARFRP1 KIAA1217 NDUFA12 MCC NFAT5 JAZF1 ASXL1 MBP FADS2 C1orf174 TMED7 CRK KNG1 GSK3B AXDND1 RALGPS1 AIM2 INHBC DDX1 KIAA0232 RAPSN CADM1 MED4 SULF2 RAB11A DISP1 BACH1 AURKA FXYD4 PRKCA ZEB2 PDIA5 DISP2 DAAM2 BRAP ARSG KLHL3 SLC4A1 TASOR FAM181B NFE2L1 CELA3A CXCL12 SLC47A1 UBE2E1 SMOX GLDC NPNT CTDSPL MARK4 MAST1 ANKFN1 FN3K CSGALNACT1 PSEN2 BSX SANBR TMEM18 TFDP2 DCDC1 TAF4 IL17RD LRFN2 ZKSCAN1 IER5L CPNE7 BRINP3 ZPR1 FAF1 ASGR1 SIMC1 C17orf67 SLC35D2 ZNF652 BNC2 SLC6A13 SLC41A1 LAMA2 SMOC1 ABCB11 IL6 BOK ERG PCNX3 PPP4C USP8 DCAF16 TNFAIP8 WDR25 SLC4A2 NTRK2 PIK3AP1 ATAD2B DDR2 SIRT1 KLRG1 FYN LARP4B RPL27A DNAJC27 TRIM5 SLC22A3 NAT2 GPX6 HERC4 CDCA2 SLC30A8 CYP2A6 TLCD3B PARP12 JPH2 CNEP1R1 PRXL2B GALNT2 EFEMP1 NUDT3 YWHAE PSMA1 UBE2E2 RGS17 BUD13 HNF4A POLQ CACFD1 RARB RASIP1 TENT4A BRI3 ITPK1 CREB3L2 DNMT3B IFT56 NREP ALDH2 BCL2L2-PABPN1 CDKAL1 CACNA1D PITPNB GPR139 CCT8 RNF220 TPCN2 PPP6R3 ZBTB24 ATXN7L1 ABCB4 BARD1 SLC12A2 RALGAPA1 TET2 WARS2 FBXO7 CPEB4 PEPD FGD5 GLCCI1 MYO16 CS PIK3R1 CAPZA1 EYA2 BTN3A3 SINHCAF CASKIN2 CD300LG BAZ2A NRARP HOXB3 CDC123 TRPM7 ARK2N RERG KLHL24 SUPT3H AGXT RNF213 TNFRSF13B ANKRD17 NFATC2 ONECUT2 FAP FCGR2B TSC22D2 METRN TFEB ENTPD5 AUTS2 ZNF521 SETD2 ZNF420 SHROOM3 DDX5 ZNF169 HLX BAIAP2 SYMPK MTTP FTMT WBP2NL TCF4 SNTB1 CETP PRR12 LRRK2 DOCK9 COL6A2 TLE3 ACSM2B POGK MYO1B TMEM176B PMPCA TNRC6A CDKN2D PCGF5 NCOR2 PBX4 ITPR2 C11orf58 RPL24 CAMKMT CRYBA1 DIS3L2 ADAMTSL2 AZIN1 WWTR1 IFT80 VPS52 COG6 PKN1 CFAP251 ERBB3 TPM1 FLNA WNT5B MTX1 CHMP1A TMEM72 GHR VEPH1 LITAF GRB14 KLF7 STN1
Column: mmc13.xlsx-Sheet1-Table_S12_Information_on_the_pleiotropic_genes
Caption: identified in the EAS (TWB and BBJ) GWAS meta-analysis were highly pleiotropic (Figure 4B; **Table S12**)  Table S12. Information on the pleiotropic genes, related to Figure 4B

Genes (1875): LILRA3 CRISPLD2 ARCN1 TFDP1 SLCO5A1 DNTTIP1 SIM1 ADAMTS3 HMCES ATP5MC2 PGM2L1 ANGPT1 ZBTB10 PTPRC CPNE7 ZFAND2A MKX YBX2 SUGP1 DNAJC12 KLB TBC1D13 CYP26A1 MXI1 TPCN2 BMAL1 MYO9B SLC35D2 MEPE AIM2 ACADS STARD3 ETV5 CPEB2 EGLN1 WDR81 ZNF638 MICAL3 SLX4 AHR LOXL2 PPP2R5E ADGRG6 ZBTB17 CCNE1 TMEM131L NDUFA12 GRHL2 ZDHHC19 POLK GATM EEIG1 ANKRD9 SMAD6 BCL7A HMG20A SUSD6 RARB STK39 FBXO8 MTNR1B CELA3A PRORP ZBTB20 PAK2 BCL2 RASSF3 RSF1 ARSG SWAP70 UBE2E2 CFHR2 PKD2 PRKCE ITPR1 STEAP1B C1orf105 LSAMP RASA2 CXADR AKNA FRS3 VAMP8 PCCB ZNF438 ZNF396 TNPO1 CCDC68 PFDN6 PLAC1 SPRED2 ATP5F1E CTBP1 EGF TSPOAP1 SLC47A1 C14orf39 SCARB1 GOSR2 SLC2A1 SOS2 ZNF521 GAB2 CASZ1 GRM5 ARRDC3 CAND2 LIPG TM4SF4 PDZK1 PCIF1 P4HA2 ZEB2 ATXN2 KCNQ1 MDH2 PATJ BICRA UQCC1 CREB5 ABRAXAS1 RANGRF TTC39B LSP1 ACSF2 HERPUD1 CDKN2D KCNK5 MAP10 UGT2B7 WWTR1 A4GALT ST3GAL1 FAM181B CGB1 KAT2B NREP NUP205 EZH1 MLXIP MBTD1 ACACB CDK6 DOHH GALNT5 ANXA3 SCIN TRPM7 SPRY4 PLEKHG1 JAZF1 STC1 TULP4 ACVRL1 ZNF592 PASK AZIN1 GSTM1 CRY2 JAG1 WLS WSB1 COG6 PIK3IP1 GPX6 NARS2 ATG2A MLIP IFT80 CIMAP1A GCKR ANKRD11 NLRP3 MEF2B UBE2L3 RNASEK ADAMTSL3 PACSIN2 YKT6 RPS11 CEP120 EYA2 PNKD ILDR1 PHF2 ZNF70 NBEAL1 P2RY1 PANX1 ATAD2B CNNM2 ANKEF1 CRK MARK4 KALRN CMPK1 TSPAN15 ITPR3 PRKG1 FKBP6 NKX2-5 EHBP1 H2BC12 NRP1 ZNF483 BDNF C1QTNF4 SLC20A2 GPR139 CSNK1E PIP4K2A NEDD8 MAX COBL HDAC5 SSTR5 TOMM40L POLR3E NF1 ABCC2 CKB NKX6-1 SLC16A11 RBMXL1 HPN QPCT MTHFD2L PTPRF HORMAD2 ANKRD17 TNRC6A HSD17B13 AFP MIPOL1 OR2W3 RERG ITGB3 ASXL1 MOV10 WBP2NL BAZ2A TRMT5 CEP164 PAPPA2 ADAP2 PTPRG TBX15 SKAP2 ZBTB7C ST8SIA3 SH3TC2 CTSS CCT8 VPS13C FPR1 ATXN10 QSOX2 PLOD2 COL4A2 PGK1 MEGF9 KIF7 TRHR PLLP N4BP2L2 SH2B1 MYNN DLK1 C17orf67 SLC17A1 PXDN SLC5A9 PSME4 TCF7L2 EHF BARD1 IKZF1 CAPRIN2 TOM1 PEPD USP43 NPAS3 ZRANB1 RALGPS1 OR4C12 DCAF16 DGKH MAP3K7CL TCF4 TENT4A MYO16 PARD3 ADAMTSL2 LRRC71 CYP3A4 UBE2E1 FADS2 RFX4 ACTL6B SLC44A2 MAP2K6 CPNE4 F13A1 PTBP1 ARHGEF12 IRF2BPL ZHX3 AKT1 FXYD4 ULK1 PDCL2 SOCS2 ZNF652 SLC7A9 MORC3 ESR2 UBE2D1 NFIA OR10C1 FCHO2 FBN1 PHF3 TRIM38 TET2 RPN2 PREX2 TMEM213 STARD6 OTUD7A PSEN1 KRABD1 SLC41A1 SETD2 COL15A1 SH2D3C ITGA4 NBL1 AURKB MEF2C SLC46A1 DMGDH TLK2 HOXC6 VEPH1 IGFBP5 MEN1 KCNQ5 CYP19A1 OR52B2 CSH2 ZNF774 GSS CYP17A1 CD36 TRIP11 SFXN2 PDCD5 BRAP BOK TMC6 MYBL2 CTDSPL KIF2A MGAT1 NNT FBXO22 CLDN8 DNAH12 PPARGC1A CRAMP1 RAI14 ZFHX3 DKK3 ADH1B PHC1 ATXN1 DPP4 DRC12 CPS1 SLC12A7 MTIF3 WWOX HECTD4 RSPO3 MIER1 ANKDD1A RAPSN RFLNA HLF IER5L FAM234B SYN3 NOC3L SLC35B3 CTDSPL2 SLC30A8 BTN3A3 DDX27 NPNT RAB8A PRKACB PPP1CA CYP7B1 GLIS3 CRMP1 YES1 SOX17 PLD1 CS CLPB ST3GAL4 NDFIP1 PTPN3 SHLD1 HP GSTA1 PLOD1 TRIM48 HDAC4 GRB10 NKX2-3 FANCL DNMT1 VWF MCC AHDC1 DHX40 RSPH3 HSF2 DMXL2 GALNT2 PLTP ABCG2 SLC15A2 BMF CC2D2A HMGXB4 TF MAGEA8 GML PARP10 FBXO32 TSEN15 ZNF362 RIN3 GSDMC CD163 DAB2 EFEMP1 SLC2A2 POU2F2 OR10AG1 FIP1L1 PRTFDC1 WNT9A SH3BP1 GCK NFATC1 BLNK NFATC2 IRAG2 SLC22A2 TPM3 PIN4 RXRB RAB11FIP3 EBF1 CREB3L2 CUX2 PLCL1 KCNA2 FUT5 MCU SLC52A3 DIAPH1 GNB2 POGK UGT1A6 CCDC3 RPN1 SCMH1 INHBC STK33 COL2A1 FBXO34 SLIT3 ZNF281 ANKRD52 KLHL24 ZFPM1 DAAM2 SBF2 PDE7B BMP4 ATP2B1 FAF1 HNF4A FHOD3 CSF1 PIEZO1 MYRF DNMT3B OR10Z1 PLCB2 SYT1 NID2 PDE3A BIN2 CSF3R TLE3 TCF12 PACS2 EVI5 SKAP1 HCAR1 ACVR2A TAF4 BRD3 SETX LYN PRLR SHOX2 PODN LPL ACAN ASAP3 PPCDC FOXO1 GAD2 VMP1 NHP2 IFNGR2 ZC3H4 PPP1R21 EYA1 MEIS1 RHCE ELF1 HEMGN KIAA1614 CPN1 XYLB EPB41L1 SLCO1B3 ZNF462 STARD10 GGNBP2 TRPS1 HOXD8 AP3B2 DLG5 FGFRL1 NRG1 TFEB ZBTB16 TMEM11 COL8A1 ELP1 GPR137B FGL1 NFATC3 DIS3L2 COL21A1 NFIC HCRTR2 RASIP1 CCK RBM25 SERPINA5 CLDN10 RBFOX1 IL17RD KMT5A RBPMS ZNF169 HDGFL1 LRP2 PITPNB ST6GAL1 ZFP64 MADD GOLGA3 INPP5B HHEX SSR3 SDK1 KLHL27 TAF5L GPR20 OVOL1 SPTLC3 CACFD1 TNFRSF13B TSPYL2 CSTPP1 SLC14A2 TMEM18 TMEM54 MYL3 DEFA3 SYNJ2 PATL2 FGR GTF2I NUGGC SLC41A2 BCL6 UVRAG BTRC EPHB1 PKIB CBL PPM1B CENPA MAGEE1 GRHL1 GPC5 CPEB4 HLCS AUTS2 UBAP2L NOP2 FAM167A IL1RAPL1 UBE2N REPS1 NTAN1 PDE4D ACBD5 SERPINH1 HOXB3 SYT14 EIF2AK3 STXBP6 SP1 MZF1 ZNRF3 DUSP9 BCAS3 ADCYAP1 FAM3A PSMD3 POC5 MECOM GGA1 HMGA1 SPRY2 CMIP CD276 FRMD4A MET GIGYF2 SESN2 IPPK POLN FUBP3 EGFR MED23 DCDC1 TMEM135 PSMA1 STARD5 SEPTIN9 ITSN1 PTHLH THADA ID3 PKDCC CD46 H3C2 JPH2 KLRG1 AFM STAG1 MIER3 VTI1A PAX4 COPZ1 TTN BCL2L11 GBA1 HDAC9 EVPLL GTF2A1L ZNF420 QRICH2 PARP14 TCEA3 SULF2 MPHOSPH6 A1CF UGT2B15 PEAR1 GATAD2A TRAK2 LARP4B TAF2 SLC34A1 HBS1L SENP7 WNT2B PCSK6 SPAST COL9A2 CD163L1 CLIC4 SAMD4A ACVR1C MAST1 PFN3 GCNT4 HMGCR AUH TBC1D10A GIP ONECUT2 AGXT2 GPBP1L1 SHROOM3 TRIB1 SIRAL2 MLLT3 CCT3 NCLN ULK4 GCN1 SSPN KLF14 MAP2K5 SLC6A13 MEAK7 ZNF385D MYLK ZNF367 TFCP2L1 CACNA2D2 PKN2 CCDC91 EIF4B ZBTB37 ARHGEF19 AXDND1 COPG1 RAB18 TUBAL3 AOPEP COLEC11 GPR101 PTPRR FIGN EPB41L3 PPP1CB TNFRSF10C ADO COL11A1 NPFFR1 SLC25A43 SBNO2 GLP1R ITPR2 CDC16 KDM7A UBASH3B STEAP1 BPTF SBNO1 DNAH3 OR52M1 DZANK1 CCDC71L ARHGAP10 HEXIM1 FIBIN GNB4 DYRK1A EPC2 MFSD6 LMX1B CD69 PBX4 ARHGDIG UBE2D3 LTBP1 RORC PSMD6 HRH3 KIAA1191 UNC79 SIX1 PCGF5 RAB11A SWT1 TMEM147 CXCR1 FAIM2 CEP85L AHNAK GCSAML EPO PTPRJ HOXD1 NPEPPS NT5C2 SKIC8 FTMT DOCK9 FEZ2 GATA4 IRGQ PITX1 SYNPO2 PDE10A KIF11 DCP1A EHD3 NPTN CDK14 COL22A1 EXOC3L4 SFPQ PSD4 RGL1 SREK1IP1 SLC13A4 MAP3K1 INPP5A MED4 INTS4 MOXD1 TNRC6C DDX5 ETS1 KDELR2 DDX3X OR5B21 SCD PRUNE1 CXXC5 DNMBP CHORDC1 HHIP PABPC4 ADGRD1 WNT4 LMAN2 COQ8A PITPNM2 SIK3 SKI PAN2 ESCO2 GJA1 PKN1 TOMM40 TENT2 DDX1 GSTA2 SCD5 ATXN7L1 CHD9 KL PPP6R3 ADCY9 VSIR OR4C13 ABCF2 LHX3 CEMIP VGLL4 TOP1 GRB14 SFMBT1 BRI3 PURB SPIDR FAM220A IFT56 SLC38A2 DNM3 FAM234A SUFU EYA3 BORCS7 BANF1 ELP3 RNF220 ZFAT HSPA8 U2SURP ABCA6 RASGRP1 ABCB11 GRAMD2A ATE1 BOC TMEM171 TRIM46 PIP5K1B OSBPL1A SLC4A2 KRT8 TMEM91 LRPPRC NPR3 PARPBP SMCO1 ZNF250 MACO1 GNAQ LIMS2 ATAD1 STIMATE NSD1 FCGR2A PNPLA3 PDX1 CFAP61 BMP2K COX8A GLRA1 AQP4 EPB41L4B HIPK2 SMOX CNOT4 THBS2 FRYL KDM4B CPN2 THOC1 FCGR2B ARSI MC4R BICD2 SPTY2D1 ARHGAP26 TPST1 AGXT BICC1 STC2 DACH2 SNRPC FMN2 SSBP3 PHLPP2 GLCCI1 GDF5 EFR3A DDR2 CHCHD7 RALGAPA1 C11orf65 EBF2 LSM3 CIMAP1B IGDCC3 NAA25 ENG TRAF5 MRTFA DSTN CAPN1 SCGB1A1 ACTN1 UCN3 PALLD CACNB2 EXO1 MBNL1 ADCY3 PCSK5 KREMEN1 ZNF517 HOXA11 SRRM3 EXTL3 IDE DDAH1 NIPBL ASTN2 MTFR2 UBAP2 FNDC3B OR1F1 NINJ1 APOB YAP1 ITPK1 NT5C3A ATG13 FGF1 FAP RNF6 SCAMP1 SMAD7 CKAP4 SLMAP PICALM FBN2 SPATA2L FAR2 DLC1 CDCA2 TRA2B RAPGEF4 LTF WDR1 ITGA1 DDO DGKD PRR12 TENM2 SYMPK CYP3A7 IL13RA1 EOLA2 TLE1 SATB2 WNT16 SYT5 LMO2 ANGPTL4 LPA FGF18 BSX NAA38 SETDB1 LRP1B SLC25A11 USP33 TRAM2 TMED7 RBL1 SLC25A24 UPK3B SIGLEC11 XRRA1 OSGIN1 MAPK8IP3 PAX8 CSNK1G3 KCNJ15 CHMP1A MAPK10 ATN1 RNMT PCSK9 SIRT1 TMEM72 SMOC2 CRYBA1 SERPINF2 FRS2 WAPL ZEB1 FILIP1 VIRMA UBR5 PIK3C2A SPPL3 CAST LMAN2L SH3D19 PI4KA TRIM13 ARFRP1 CMC2 ATXN7 PLEC KIAA0232 DNAJA4 HIVEP3 DNA2 SLC12A2 PIP4K2B CD79B TCF21 PARP1 PITPNC1 PRC1 TPPP SF3B4 ARK2N ELF2 SMG6 CDKAL1 PPIL6 KLF10 CACNA1C CBX5 RMND1 ANTXR1 CCDC170 KCNJ11 LMCD1 SLC45A3 DISP2 RNF130 WIPI1 LMTK2 LMO1 BNC2 ATP11A ADAMTS10 ZSCAN31 PRKD3 PLA2G12B ERG GPAM RPL27A PSPH BRK1 FLI1 BCKDHB PLXND1 STPG4 HOXD10 H3C12 IGF1R HERC4 SIMC1 CEBPG FAM53B PLPBP PRSS23 SMC6 MAF RPL24 ETNPPL MKLN1 GRK5 SLC4A1 KCNMA1 NBEAL2 SNTB1 MRPS31 PTCH1 MAPK4 FABP6 CALCRL TNS1 ALDH2 EFNA1 VHL BAIAP2L1 PPP1R12A CPPED1 METRN CASP9 LRFN2 MAFK ZKSCAN8 REST MAST3 PCCA RBBP6 TSPAN9 CYP7A1 CAPZA1 FTO ELMO1 DISP1 PLAG1 ZCCHC14 BAX CHRM2 ADAM12 MACIR ZNF696 XPO7 CELSR2 GTPBP4 ARRDC5 COL1A2 KIAA1755 NAP1L4 DOCK7 CHD8 CSK ABCB10 ZFAND4 HDLBP ZZZ3 CTCFL ABCB4 FN3K RPLP1 SFRP4 BUD13 FNBP4 CBY1 PLCB1 GNA12 SYK XYLT1 STN1 CACNA1D WRNIP1 DTL ARL3 GON4L SMARCA5 SVEP1 CGNL1 TGFB2 SEPTIN8 BRINP3 ZCCHC24 PTPN1 RCL1 LAMA2 TECTB GLIS1 YPEL3 RFC1 ZFPM2 CEP43 CARMIL1 DNAAF10 ECM1 NSMCE2 ASCC3 SUMO2 CHAF1B FBXO7 SIRPG FPGT-TNNI3K SEMA6D CCND3 GRID1 SND1 DUSP29 COL6A2 ABCA7 TBC1D2B DPYSL2 MYPN ZMYND8 RNF150 TSC22D2 KANSL1 SUPT3H SIRPA PRXL2B SLC7A13 GHSR SEPTIN5 FGD5 AQP1 MAPK11 RAD18 SPATA18 RNLS GNAS MTARC1 URGCP SMCHD1 RHPN2 ACTN4 PARP12 MYH6 TASP1 CDC42EP1 SHPRH ETV6 SNRPD3 NRXN1 SCAND3 FAM13A ZNF763 ANKFN1 SEPTIN14 LAMC1 NFAT5 GOT2 DARS1 MARK3 WWC2 KCTD17 FABP1 MTMR3 ZNF512 FGFR4 C3 HCN4 NTRK2 SGMS1 PLEKHA6 MYO9A ITGB8 TENT5C LAMA5 PTBP3 MAU2 DGKG RB1 TIMP4 C1orf174 POLQ KRTAP5-6 RAB29 KDM4C MAPKAPK5 BAIAP2 PDXDC1 ATG4B SLC45A4 KPNA2 CAMKK2 CBX4 NR1H4 RING1 TNNI3 PSMC3 CXorf65 FGF10 PCDHB16 SANBR CLOCK SPRYD7 TUSC2 USP38 PGP VPS52 HUWE1 PGS1 RASA3 SDF2L1 PRR15 TIMM23 UBE2H FCRLA ERGIC3 GSK3B TBC1D4 ANGPTL8 CENPM ZC3HC1 SNAI1 INSR USP53 CCDC47 CDK12 PPIF PSEN2 CRISPLD1 C17orf58 RDM1 MPZL3 AKAP13 HLX SERPINE2 TMEM217 DENND2B COL4A5 EPOR PIK3R1 B3GNT7 PPP4R2 KPNB1 ZNF827 TAT FAM222B ARHGAP24 COPS4 UNK BRWD1 SERINC2 SEC16B GIPR DGKB GXYLT1 FLNA MLXIPL FYN LNX2 ZNF787 GLI2 GLDC ITIH3 CCM2 HBZ TRIM5 NCOA2 MSL2 RNF31 IL21 C2CD4A CDKN2A PRKG2 HMGA2 ZNF799 SPEG POLR2A INTS8 GPR39 ZBTB46 IGF2BP2 MOGAT2 EN1 PSMD13 RAD51C EHD4 KCNJ12 SPATA33 N4BP2L1 CYFIP2 MAGI2 SPPL2A USP8 GYS2 PTEN NOX4 IL27RA EIF2B5 ATR SMAD3 SOX6 NRARP EML6 ZCCHC12 PLAGL2 TPP2 CFDP1 ERBB3 GAPVD1 EXOC6B ABCC4 SIX3 CHEK2 ZNF292 TIMD4 TNFAIP8 AURKA CHD1L WASL IRF1 TRAPPC9 ALDOB UBL7 RFX6 IL6 OR51V1 WDR72 ARSA LITAF SENP2 ATP13A2 SLC7A11 PDCD4 CAND1 EXOSC9 CANX ARHGAP4 EPS15L1 WWC3 AGMAT ATAD5 CACUL1 MEIS2 MTX1 DGAT2 PDE1A NHEJ1 SLC4A8 CSRP3 PXT1 LIN28B DEF6 PLEKHA1 SPART QTRT1 IGF1 ACSM2B ZNF318 ALDH1A2 IMP3 PRSS16 SLC30A10 WWP2 E2F1 FAAH2 RNF215 JMJD1C RET SPTBN1 PREX1 APOC1 CCR10 KLF7 CADM1 LRRK2 HEYL DDN ZBTB24 SOST ABCA1 ADH7 INS-IGF2 TUFT1 AFF1 SIGLEC1 ING3 TTBK1 CENPP ANAPC16 DR1 NPAT LY75 EYS SP4 TSPAN12 NFE2L1 MSI2 ENTPD5 ADCY5 CCDC80 SOX7 ARNT PRICKLE1 ZBTB38 KCNB2 OBP2B TFAP2B NOM1 WNT5B CCSER1 C11orf58 GADD45G STEAP2 KCNH8 ADAMTS2 DACH1 NRIP1 BAK1 PCNX3 NAGLU OR5L2 PCSK1 GYPB TBX18 TPM4 G6PD MPRIP BACH1 ARHGEF3 MACROD1 H2BC15 CNEP1R1 BMP6 PGPEP1 RSBN1L CD300LG PDIA5 IGFBP4 FURIN TSPAN8 MRPL33 SCARB2 INS PPP1R14B FOXM1 NCOR1 CDKN1B SERTAD4 MMP17 ASGR1 SPC25 CAMKMT HIVEP1 CSGALNACT1 OR12D2 MYO1B CLEC16A LEF1 LIX1 ZPR1 B4GALNT3 SLC2A9 ACAD10 RIT2 TNP1 SMG5 BCL2A1 GPR78 DOCK6 F2R RBM38 SPCS1 ANK1 GTF2B ESR1 AVL9 CDH7 PRMT1 TFDP2 PTPN14 OIT3 SIN3A ANK3 ACSS3 PDE6C VIT SMOC1 TMEM184B DDX6 PRKCA HNRNPLL MLN GOPC HNF4G CCDC9B TLCD3B NSF MYEOV L3MBTL3 AK3 DCC MKRN3 YWHAE SLCO1B1 CDC123 FLT3 CD34 NAT2 NINJ2 ONECUT1 IGFBP3 CCND2 RAB4B EEFSEC TET1 TASOR ZNF143 C1orf226 PLCE1 MEGF8 HNF1B CD164 SLC38A9 PRRX1 PDGFC ETAA1 TNFSF12 PLCL2 ENPEP SPC24 AIFM1 PRKAR1B KLF3 WDR91 SNRPD2 BBX AP1S1 MAST2 NBAS ULBP2 GMDS ENTPD1 TANC1 STON2 URB2 RCOR3 CNNM1 ADAMTS19 LRP5 TERT GRTP1 RORA MPZL2 LYPLAL1 ZNF608 RGS12 KIAA1217 LCORL FCGRT MTA3 YTHDF2 CDC42BPA DYM ANKRD13B THRB AXIN2 STAT1 GRID2IP WNT7B KDM3B SOX5 PTP4A3 INTS3 SYT7 MBP VLDLR CHD7 STXBP4 AS3MT ABCB1 NRXN2 PTPN9 EPB41L2 DDX19B HOMEZ LRBA FAM131C TEX35 SLC38A4 TNRC6B LCOR PLRG1 CLDN14 JPH1 B4GALT1 CAPZA2 USP34 E2F7 PMPCA TAOK2 PAWR AXIN1 HNF1A CFH FGF5 TNFSF11 QPRT PTTG1IP WARS2 CD2AP PRRC2C RRAGD TIPE3 ZSWIM6 PPARG PALM2AKAP2 PPP4C MTTP GALR1 WDR25 CYS1 HBG2 CETP SLC22A3 JADE2 NUDT3 NCOR2 SCFD2 SNX13 CASKIN2 FBXW11 KNG1 NRF1 TRIM27 CCDC34 ROCK2 COMMD9 RGS6 GPR146 PCSK2 RAD51B TPM1 STARD3NL DMD POGZ CABLES1 TMEM270 FFAR4 NINL SLC2A4RG PDCD11 PSCA KLHL3 CRIM1 CXCL12 ADCY2 PROX1 NEK10 GAS7 ZKSCAN1 LOXL4 ADAMTSL1 DPY19L3 UMOD RREB1 RAB40C KCTD6 GPATCH8 EFHD1 TMPRSS6 MLPH ARHGEF11 C8orf34 H2AC8 ARID5B RCOR1 DUS2 ZNF320 SLC8A1 ZRANB3 PGAP6 HSD17B6 CPSF4 OXSR1 ZNF346 NEDD4L SLC14A1 CDK2AP1 RPS18 RABGAP1 SCN5A RGS17 DOT1L TMEM121 WDR33 SNX10 MPPED2 FIG4 IQGAP2 CYP1A2 PDILT LRATD2 RNF213 MED13L MTMR9 ARHGAP45 SLFN12L DNAJC27 TMEM176B LTBP2 CYP2A6 SALL1 ULBP1 UBN1 PIK3AP1 UBE3B LARP7 ILF3 EYA4 DNAJC16 TNKS GHR BRMS1L KLRK1 CIMIP6 SLK ITPKC GRAMD1A TMEM8B CALCOCO2 XRN2 CLMB PARD6B ACYP2 ADGRL2 EFCAB13 MMP15 CD109 GABBR1 FGF7 SMPD3 GIT2 NRG4 BCL2L2-PABPN1 ADAMTS6 TAOK1 SHLD2 TP53BP1 CFAP251 PATZ1 SPEN SDC1 NUCLEOLIN KLHL20 PTPN11 SMUG1 HDX SINHCAF
Column: mmc13.xlsx-Sheet1-Unnamed_1
Caption: identified in the EAS (TWB and BBJ) GWAS meta-analysis were highly pleiotropic (Figure 4B; **Table S12**)  Table S12. Information on the pleiotropic genes, related to Figure 4B

Paper: PMC10726425 (part 1 of 2)
